Paper: PMC10746527 (part 3 of 4)
Source: Rummagene, which extracts columns of genes from supplementary tables. Genes are given as human symbols even where the study used another organism, and not in the table's order.

Column: mmc2.xlsx-Nef_GFP_Proteins-List_of_proteins_identified_in_the_biological_replicate_of_Nef_GFP-EVs; mmc2.xlsx-Nef_GFP_Venn_diagram-Unnamed_2
Caption: Supplemental Table 1
Genes (833): NCAPD2 SSRP1 ITGA2 IMPDH2 CD44 RPS4X CNDP2 NSF LGALS9 MAP2K1 ELOC HLA-A CDK5 KRT6B CAPN1 RFTN1 RPL9 MCM3 SORT1 DSG1 CAPZB PRPF8 CYRIB DSTN CTNNB1 ANXA7 H3C15 XRCC6 PLXNA1 DEF6 TAF7L CHMP4A MITD1 MYO1C S100A11 DARS1 RASAL3 ITGB2 IQGAP1 HSPA1B H2AZ2 RO60 SLC16A1 SNRPN AARS1 BROX IGSF3 ITGB6 M6PR HSPG2 CCT3 PAICS IST1 CAPNS1 NEDD4 LCK RPL13 AIMP2 VAT1 SIT1 CDC42 CORO1A NME1-NME2 APRT PTPRK DDX3X SMC2 IL2RG ADH5 PSMD12 RAB35 CXCR4 OXSR1 EIF4A1 RAP1A TTC9C ZC3HAV1 SRSF1 VPS25 RPL12 CAPZA2 PAFAH1B2 APOC3 ARPC1B PPP1CC MVB12A PEF1 ITGB7 RALA RPL5 SFPQ RPS9 GPSM3 TUBB ACSL4 TLN1 COPS3 TUBA3C XRCC5 HNRNPC UPF1 TM9SF4 ALDOC KIF23 RAB14 RHOF GP1BB RPL10A TAGLN2 MACROH2A1 CCT6A EIF3F RPS3 RPL4 CAPG RPL35 H2BC21 RACK1 UBE2C SLC38A2 ITCH EIF3M RPS2 MOB3A GFPT2 H4C1 OLA1 PPP2CA U2AF1L4 PAK2 EIF4G1 TRIM23 ETAA1 KIF5B COPB1 CSRP1 SRGN MASP1 KIDINS220 ABCC1 GPA33 PSMD1 PPP1R16B PSMD2 RPL22 NRAS INCENP JAM3 EIF3C PRKDC PPA1 CNN2 TSPAN7 MAPRE2 PSMD3 DOCK2 PPP1CB EHD4 DGCR8 AHCY CD99 ZDHHC5 SUB1 KIF11 CARM1 SLC4A7 DDAH1 SCAMP2 PTK7 TSG101 ARHGDIA PLSCR3 RNASE4 SND1 TNFAIP8 RNH1 PIP4K2A PSAT1 TARDBP PURA PCBP2 PCBP1 ST13 MSH6 THOC2 PTPRA RAG2 ITGA5 NIBAN2 DAZAP1 GNAI3 RPS10 CALM2 YWHAZ TUBA4A RPL11 HSPA8 NAP1L1 MVB12B GNB4 SLIT1 EDC4 MDH1 HNRNPL HAT1 HLA-C B2M ENO1 PRKAR1A TSC22D4 FERMT2 SNAP23 RAB8A PTPRC FARSA VPS35 ABI1 F2RL3 GLO1 FUS MOB1B RPL19 BUB3 NOP58 DPY30 SDF4 CFL1 SELENOI UBE2M EIF2S3 DNM2 PTMA YWHAQ HSPH1 TUBB8 NARS1 CLIC4 LIMD1 BRK1 PDHA1 THEMIS PRDX2 MCM4 TMSB4X NOTCH2 FSCN1 RBBP4 AGRN TTYH3 SH3BGRL CSNK2A1 CCT8 EZR SPTBN1 ARF5 RAB11B ITGA4 SNRPD1 S100A6 TFRC PSMD7 CHMP6 GCN1 ICAM2 RPLP0 GFPT1 NUTF2 PHGDH BSG MCM2 GNA13 PLXND1 UBASH3B LDHA ABCE1 ANXA6 CNP CROCC BBS9 DNAJA1 RAB27B MTHFD1 DDX39A MCM6 RPL27A SLC44A1 EPB41L5 UBA1 AP2M1 PLEKHB2 GNB1 COPG1 STX6 SRP9 RPL3 IARS1 RAB3D RRM1 EIF3E RAB5B EHD1 VIM TRIM28 PSMD5 TOP2B SF3B3 FLOT2 ARF6 RPS26 NECTIN1 ARHGDIB ATP5F1B PSMD14 DNAJA2 GPC2 ABRACL RPA3 CACYBP CD37 RPS24 MAPK1IP1L GPI TUBA1B ANXA5 PTGES3 PCNA YARS1 DYNC1LI1 RTN4RL2 PELI2 GLRX3 RGS19 SLC7A1 PPIA ANK1 CCT7 EPB41 UBE2L3 ATP2B4 PEBP1 ATP2B1 POLR2A SLC43A3 TOP1 FMOD RPL14 GOLM2 ATIC PSMC4 BCAT1 GNB2 RPL29 AP2B1 NHERF2 CCNY PGD EEF1E1 TRPA1 CEP192 GRB2 RAD23B DKC1 RPS5 SF3B5 PSMA5 GALK1 RAB1B SLC39A10 GNAQ IGF2R SF3B1 S100A1 VTA1 ICAM1 TNFAIP3 SDCBP SMPDL3B PTPRCAP IPO5 EIF6 POLR2H PTPRF CD82 GSTP1 SLC1A5 HNRNPF XPO5 ADAM9 BANF1 TMOD3 STX4 REXO4 OSTF1 SYNCRIP JUP LDHB FARSB GAPDH CMPK1 ACP1 PNP ACTR1A PA2G4 AHCYL2 RPL32 PEPD PCMT1 SRSF7 RPS8 ACTN4 CCAR2 NAP1L4 NSUN2 TPM4 LRRC1 PRPF19 MCM7 SLC12A7 RAB1A LCP1 FLOT1 EEF2 RPS27 SRP68 H2AC20 ANP32E ADAM10 CDK2 ARRDC1 ITGA3 WARS1 PELP1 MAP4K4 SEPTIN1 ARPC3 PLEK WASF2 COL1A1 CYFIP2 USP5 MIF NPEPPS ACTR2 CCT2 PSMD13 AIMP1 ARCN1 FASN MARCKSL1 PABPC4 RPL6 CLIC1 PSMC1 LYN MBLAC2 ACTR3 VPS29 JPT1 MSN EEF1D FAM234A C16orf54 RPL21 DHX9 RPL15 LAMC1 PARP1 RPL8 ARPC5L EMB CHORDC1 VPS36 HNRNPU RAB10 ACTN1 PAFAH1B3 ASNS SPTAN1 CDC37 CD7 PPP2R1A PSMD11 LIMS1 SEC13 DNAJB1 EXOC4 VPS37B ALDOA PGAM1 ADGB CLTC HNRNPA2B1 PABPC1 DHX15 TIMP1 RAP2A NHERF1 ZFP36L1 G6PD HBA1 UBE2D2 ACLY CPNE1 ANXA1 TCP1 SRSF2 VANGL1 PSMC6 CD2AP H3-3B TUBB4B NDRG3 RAN RPL10 PSMA4 NCKAP1 RAP2B DYNC1H1 PGLS SLC12A2 RPL7 EIF4G2 NRXN1 RPL17 ITGA2B PI4KA TPI1 CSE1L EPB41L2 PSMD8 RPL24 CAP1 CAD IPO9 TRDN PKN1 SRSF3 RAB5C STMN1 PRKCB GDI2 TBC1D10C ACTG1 H2AC6 NPM1 PSMC3 CTPS1 TTI1 RPL18 PRDX1 COPA CDK6 CSK ACTB HNRNPD EIF2S1 EFR3A ZAP70 RAB7A PKM CXADR IFITM2 PCYT1B PTPN6 RAC1 GLG1 EFTUD2 ADAM15 UCHL3 SLC1A4 NAPA NF2 RPS6 STXBP3 ESYT1 VCL RBM39 PSME2 PRDX5 GLIPR2 RPS14 EIF5 CEP55 STK24 PFKP RAP2C CIB1 H2AC14 ARF1 YWHAH SRRM2 BOLA2 WDR1 RPS27A GALNT2 PGK1 CSNK2B CADPS2 VCP CD59 ICAM3 MFGE8 CYFIP1 RUVBL1 COPB2 MME PRDX6 RACGAP1 DDX46 STOM RHOG HSP90AA1 EPRS1 PDCD6 ILF2 SNRNP200 CD38 CAND1 GTF2I USP14 RPL7A NRXN3 RAC2 UNC45A SRP72 SYNGR2 EEF1G MATR3 GART DDX5 HNRNPH1 SEPTIN7 ALDH16A1 C12orf57 OR14K1 RAB2A SBF1 DDX21 F11R FLNA RPL30 PARVB SLC3A2 RHOA FN1 IQGAP2 RARS1 RPLP2 NCKAP1L GEMIN5 HNRNPH3 NOP56 HNRNPA3 RETN PSMC2 PDCD10 TMED10 EHD3 DIP2B TBC1D10A LAMP1 MYH9 NONO MYH10 SNRPE TMC6 SRI PRMT5 TSPAN14 CAPN5 GNA15 RPS3A CD5 RANBP1 SRSF6 SPN VPS28 RHOH ITGB3 DNAJC13 FMC1-LUC7L2 RPS17 PDHA2 LYPLA1 PPP5C HNRNPM TMEM109 APEH CCT5 COTL1 RPS7 CD226 ARL6IP5 PARD3 BAG2 PTTG1IP SMN2 ITGB1 STXBP2 HSP90AB1 DCP1A TRA2B MYO1G TSPAN15 ABCF1 ACOT7 GOLGA7 H3C1 CLEC1B RNF149 RPS12 ACO1 RNPS1 SERTAD2 PNMA2 CAB39 CHMP5 PFAS LGALS1 YWHAE ANXA2 HUWE1 CHMP4B PDCD6IP LNPEP HNRNPA1 MTNAP1 FHL1 ITGAL MTA2 GNAI2 ATP11C TRA2A ILK NUCLEOLIN PPP1CA HNRNPK CSNK2A2 ATP1A1 EIF5AL1 LAMP2 RAB8B SOX5 TNIP1 AP2A1 PRPS1 PACSIN2 BCR NOTCH1 CORO1C HSPA5 ANXA11 PFN1 CD320 RPL28 CLTA RPL18A MYL6 GNG11 RUVBL2 TSPAN9 ATP1A3 FMNL1 PSMA7 SNRPD3 IPO4 SLC38A5 THBS4 CAPZA1 RPL13A EVC FABP5 SLC16A7 TAOK3 CCT4 CD47 SERINC5 PSMC5 CD81 YWHAB SLC2A1 EIF2AK2 PTP4A2 EXOC2 AP2A2 RFC4 TARS1 RPSA HSPA4 TPP2 LARS1 SCAMP3 FILIP1 CD48 SRSF11 ATP1B3 S100A10 GNL1 VPS4B DLG1 PGM1 RPL23 DPYSL2 TAOK1 ERBIN EDIL3 TRAT1 EIF5B RAP1B SLC7A5 YWHAG IGSF8 SLC39A14 KPNB1 LIME1 EIF3B TKT CLTB FLVCR1 PLXNB2 DDX17 SNRNP70 DPP6 TGFB1I1 RDX TSPAN4 ACTA1 TTLL12 DBN1 RYR1 LMNB1 ITGA6 NEDD4L

Column: mmc2.xlsx-Nef_GFP_Proteins-Unnamed_2; mmc2.xlsx-Nef_GFP_Venn_diagram-Unnamed_5
Caption: Supplemental Table 1
Genes (870): TRA2B VTA1 STX4 DNPEP RBM39 MYH10 CD53 EEF1E1 SLC7A5 RARS1 M6PR RPS8 RPL13 PLEKHB2 LYPLA1 ARRDC1 DCTPP1 SRSF6 MAPRE2 AHCYL2 THEMIS CDC37 NCKAP1L RHOG CCT8 KIF11 IMPDH2 KPNB1 H2AC14 TSPAN7 PSMD5 RAB5B TNFAIP3 GLRX3 SND1 ITGA4 RHOH NCAPD2 LARS1 PDCD10 THBS4 ALDOC RPL4 INF2 RPL8 REXO4 SMC2 APRT PAFAH1B3 GNA15 CCT7 GFPT2 LNPEP TOP1 RPS12 PSMD2 F11R RPL22 KIDINS220 IST1 RRM1 ABRACL RPL13A NRXN1 ITGAL SELL ADH5 CDC123 DGCR8 SNRNP70 HNRNPH3 CARM1 SNRPN VPS25 IPO9 G6PD PAICS SLC30A1 MYH9 OLA1 MOB3A PABPC1 CNP PFDN5 GTF2I RAB3D CTNNB1 GRB2 SYNGR2 UFM1 RPS3 DSG1 ITGA6 PSMA7 SNRPF NAP1L4 DKC1 RAB27B PSMD8 CD4 ARL6IP4 DNAJA1 DPP6 ACO1 RAB1A DPY30 ALDOA NF2 EPB41L2 CEP192 SLC1A4 ATP1A3 H2AC20 FMOD ITGA5 ACOT7 SFPQ CTPS1 EIF5B VPS29 LAMP1 CD38 PLXNB2 RPSA DBN1 TSPAN4 LYN ARF5 DDX21 VPS28 CAPZA2 CCAR2 GNGT2 OR14K1 ITGB7 NHERF1 ARF6 CORO1C PSMD14 RANBP1 CD81 PSMC4 RPS14 GSPT1 KIF5B ARHGDIA TSPAN14 EPRS1 PTP4A2 ARPC1B PSMD11 PZP NRXN3 WDR1 PLXNA1 DDX17 RUVBL2 RPS9 MYO1G ATP6V1A TLN1 SLC2A1 LUC7L3 WASF2 WARS1 RAB14 CCT3 TBC1D10A DPYSL2 GPA33 CALR COPB2 VPS37B C16orf54 PSMC2 GPI PSMD1 CCT6A TUBB4B MATR3 CADPS2 ADAM10 BUB3 SLC16A1 ENO1 UBASH3B RPS27 RAP1A RDX RPL10 ALDH16A1 CNN2 PRMT5 PIP4K2A CHMP6 APEH GAPDH UTP15 ARPC5L MYO1C STXBP2 NONO NOP58 PPA1 C12orf57 ATP11C RPL29 ACTN1 CALM2 LIMS1 SRSF3 SRSF2 CD99 ATIC AASDHPPT IPO5 TCP1 ZC3HAV1 PDCD6IP TRA2A NPM1 ATP2B4 PDHA1 PURA EHD3 PPP1CC PSMD3 ANXA1 RAB35 CSNK2B VCL ESD S100A11 TGFB1 SORT1 SVIP IQGAP2 EIF2S3 EWSR1 THOC2 RALA CROCC ANXA2 CC2D1A SNRPD3 ILF2 PCBP2 MBLAC2 TAOK1 MARCKSL1 RPL23 LAMP2 U2AF1L4 RAB8A IARS1 TNFRSF1A GRWD1 RAB2A FLII CCT5 ANP32E RPS10 FSCN1 MDH1 MFGE8 HNRNPA1 BZW2 PLEK RPA1 PFAS CSNK2A2 S100A10 MTHFD1 YWHAE CHORDC1 GNB1 XRCC6 COPG1 CLTA FLNA BSG AURKB CD2AP EIF3M EHD1 NHERF2 RPL12 IPO4 CLTC FILIP1 GALK1 SLC38A2 DNAJC13 RPL21 SNRNP200 TMSB4X HUWE1 H4C1 PDIA3 CSRP1 CD5 LGALS1 RPL18A RO60 EIF4G2 TARS1 DEF6 RFC4 EIF3F MSH6 ZFP36L1 TGFB1I1 CTBP1 BROX HLA-A ICAM2 GNB4 NCKAP1 EIF6 STX6 PFKP AGRN DHX15 CD44 RAP1GDS1 ATP1B1 ARCN1 RPL19 ECPAS CPNE1 CCT4 SDCBP PCMT1 ACTA1 VPS36 RUVBL1 SF3B1 TUBB8 SLC1A5 GPSM3 EPB41L5 TRAT1 CDC42SE2 TMEM109 TSC22D4 GAR1 LDHB FLOT1 STOM NECTIN1 ARL6IP5 TOP2B ITGA3 PTPRF RPL18 ANXA5 FAM168B TAGLN2 CEP55 TSPAN15 EIF4G1 TRPA1 DNAJA2 FLOT2 RNPS1 HSPG2 RPL27A TM9SF4 ACTR3 FERMT2 IGSF3 UBE2L3 CSK RPL10A H2BC21 RETN ARL1 ICAM3 CSNK2A1 CHMP4B VASN GAK LCP1 EEF2 DDX3X GNA13 RPLP0 COPB1 BBS9 COPA HSPA4 BAG2 PRPF40A PSMA4 MAPK1IP1L CCT2 KRT6B PARD3 ADGB SIT1 SH3BGRL MVB12A BRK1 HNRNPA2B1 PNP ATP1A1 OXSR1 PRDX5 NCAPG ITGB3 SRP72 RPL24 TSG101 VIM CMPK1 SLC16A7 IGLL1 PEF1 RPS27A RPL7A RPL3 PARVB YWHAH ITGB1 RPS3A NSUN2 RAC1 PRKDC HAT1 AARS1 RPL11 GFPT1 HSPH1 CIB1 DCP1A POLR2H STXBP3 DSTN GEMIN5 EPB41 HNRNPL NSF PTPRCAP POLR2A PSMD7 STMN2 EFTUD2 HNRNPM ACLY MITD1 ESYT1 PSMD12 ANXA6 ERBIN PGD MVB12B OSTF1 TPI1 CDK5 DDT IL2RG CD7 GDI2 UBE2M ATP1B3 DDAH1 DIP2B HSP90AB1 CHD4 LDHA DNM2 ELOC TMOD3 H3C1 PRDX1 IFITM2 NUCLEOLIN PABPC4 ACP1 MCM3 FUS MCM6 TTLL12 SRI PTPRC CSE1L EIF3B EEF1D SRSF11 FIS1 ZC3H13 VARS1 SCAMP1 PCNA PRKAR1A HNRNPU AIMP1 GNB2 TSPAN9 RPS17 PRPF19 CYFIP1 PPP1CA EIF5 RPS6 USP5 CHMP4A TFRC PDIA6 PRKAA1 ABCC1 SBF1 VPS35 USP14 B2M ARPC3 PSMD10 CAPZB RSU1 SLC38A5 CLEC1B PSMC6 ST13 ARF1 UPF1 HSPA5 SRSF1 H2AC6 EHD4 APOC3 FLVCR1 CLIC4 ILK RNH1 MIF GSTP1 FABP5 GRK2 ABCF1 PELP1 LGALS9 PPP2R1A ATP5F1B SF3B5 TUBB LRRC1 UBE2O MTA2 PSAP SPTBN1 SRSF7 SPTAN1 GCN1 SLIT1 MAGED2 TIMP1 TMED10 GLG1 DDX46 ANK1 GNAQ PEPD XPO5 RPS26 SSRP1 FARSB PTMA PELI2 PGK1 DBNL H3C15 COPS3 FAM234A GALNT2 AP2A1 COL1A1 CAND1 UBE2D2 HBA1 RAC2 S100A1 RHOF PTK7 AHCY RPS24 RPLP2 ITGB6 RPS4X CAPZA1 HNRNPK PTPRA ELMO1 PCYT1B PPP1CB NOP56 AP2M1 PPP5C PCBP1 VPS4B TUBA1B CAPN5 CD37 DDX19A NAP1L1 MYL6 RPA3 RAB5C CAD PTPN6 PA2G4 CXADR TNPO3 GNAI3 PFN1 CD82 CACYBP ITGA2B PREP CAPNS1 RPL17 MACROH2A1 RPL32 EIF5AL1 NME1-NME2 PKM ARPC4 EMB H3-3B RAB7A ABI2 CD47 ARHGDIB AIMP2 RPL30 FARSA RPLP1 HSPA1B FMC1-LUC7L2 CDC42 PGM1 SEPTIN7 MOB1B PTPRK IGF2R EXOC2 RAN CDK6 FASN MAP2K1 TTYH3 EDIL3 NAPA TRIM28 RIC8A EIF3E RYR1 LCK ABI1 ZAP70 KIF23 CD226 YWHAQ IQGAP1 VCP CHMP1A LIMD1 GLO1 PGAM1 ACTG1 SYNCRIP ITCH RPL14 RAP2C ACTB NIBAN2 RHOA BCAT1 PPIA ACSL4 ICAM1 NRAS JAM3 PGLS PEBP1 IGSF8 NEDD4 SPN SUB1 DDX5 HNRNPR RAP2B PSMA1 BANF1 CNDP2 YWHAB PLSCR3 TPP2 PRKCB UNC45A DAG1 YWHAG CLIC1 ALCAM CXCR4 PRPS1 ACTR1A MME GOLGA7 GNAI2 MCM7 TUBA3C DARS1 SNRPE EXOC4 MSN PRKACB GNG11 CCNY STIP1 U2SURP LMNB1 YWHAZ TNFAIP8 GNL1 TAF7L PSMA5 NLRC4 DYNC1H1 RPL5 VAT1 SEPTIN1 MASP1 PHGDH PPP2CA CD48 TNIK RBBP4 PTGES3 RACK1 SLC3A2 SCAMP4 UBA1 CDK2 RAB10 RPL15 ITK RAB8B PRDX6 CORO1A SLC44A1 PSMC3 GNG5 SF3B3 RPS2 PSMC5 JUP CYFIP2 MCM4 CAP1 SNRPD1 CAPN1 MAP4K4 FN1 EIF3C TRDN EVC PSMC1 CAB39 SLC39A10 PARP1 CSNK1G3 RPL7 ARPC2 SLC2A14 RFTN1 GORASP2 SLC7A1 GLIPR2 DOCK2 RPS5 RAP1B MCM2 HSP90AA1 PRDX2 TUBA4A CHMP5 EIF3L PI4KA TARDBP SLC39A14 GP1BB DHX9 PDCD6 RASAL3 FXR1 NDRG3 SLC4A7 H2AZ2 HNRNPD YARS1 FKBP4 MTNAP1 HELZ2 HNRNPH1 AHNAK SRRM2 VANGL1 RAD23B ITGB2 ACTN4 LIME1 TRIM23 SLC12A7 SERTAD2 EEF1G RAB1B MCMDC2 HSPA8 RAP2A CD59 AP2A2 CFL1 EIF4A1 DLG1 RAB11B RPL28 RPS7 PSAT1 EZR STMN1 PRPF8 RGN RACGAP1 PSMD13 FMNL2 GART ANXA7 GNG2 NPEPPS NUTF2 AP2B1 WDR82 DIAPH1 SELENOI NARS1 DAZAP1 ABCE1 ASNS HNRNPC CYRIB DDX39A RPL35 EIF2S1 SNAP23 PNMA2 HNRNPA3 NEDD4L RPL6 PAFAH1B2 CAPG RPL9 GOLM2 STK24 SRGN TNIP1 SCAMP3 SLC43A3 XRCC5 ETAA1 UCHL3

Column: mmc2.xlsx-Nef_GFP_Proteins-Unnamed_4; mmc2.xlsx-Nef_GFP_Venn_diagram-Unnamed_8
Caption: Supplemental Table 1
Genes (902): MACROH2A1 TARDBP FMOD SLC4A7 FSCN1 H2AC6 ILF2 RAB1A HUWE1 RBBP4 ZC3HAV1 RASAL3 GALNT2 TSPAN14 NME1-NME2 SLC2A1 RPL22 NCAPD2 TRA2A RAB10 TPI1 MIF EPB41L2 TUBA1B S100A6 PSMD11 RPL18A PARP1 EIF4G2 FLOT2 RAB2A PSMD7 NARS1 CSRP1 S100A10 SLC44A1 MAPK1IP1L PACSIN2 RGS19 RPL23 RGN MAPK14 RPA1 CADPS2 CD47 EIF4G1 LGALS9 GAPDH EPB41L5 FABP5 CD7 DDT BUB3 PRDX5 DYNC1LI1 TSPAN9 RPL11 DEF6 PSMD5 RAB7A CNDP2 ZFP36L1 VTA1 LAMP1 TBC1D15 RYR1 RPLP2 ELMO1 EIF2S3 EXOC4 FUS EIF3B CCT5 MCM3 GNB4 NOTCH2 KPNA2 VPS37B RFC4 EFR3A CCNY RANBP1 DDX1 IGLL1 PTPRF MCM6 ELOC DARS1 CAD DCP1A PDCD10 EFNB1 GNAQ ESYT1 S100A1 HNRNPA3 GLIPR2 ARHGDIA SNU13 CAPZA1 RPS7 VARS1 ARF6 ENO1 PSMA4 SPN XRCC6 CSNK1G3 ALDOC GFPT2 RPL21 ITGA5 PSMC6 SNRPD2 ADAM10 SIT1 RPS17 WDR1 CD44 SNRPE YWHAQ CD38 IGSF3 IQGAP1 H3-3B HBA1 NUDC ACTN4 CTBP1 CDK5 TOM1 STMN2 HLA-C MPZL1 MTNAP1 PGD ARHGDIB LGALS1 CCT3 LYN ARL6IP5 ARPC4 CEP192 PLPBP PEBP1 PRKAR1A NRXN1 MYO1C SLC12A7 SDF4 ALDH16A1 ATP2B4 AHCYL2 DCTPP1 SNRPD1 SRSF11 OR14K1 DDX17 RPL29 STOM MTHFD1 CDC42 SRSF7 TUBA3C YWHAG C12orf57 CXXC4 IQGAP2 CLEC1B DDX46 RUVBL1 KIF23 PRKACB JAM3 ASNS JPT1 NF2 SELENOI NHERF1 KIF5B SRSF1 TNIK VPS29 ARHGAP31 CD226 IARS1 SLC4A1AP PSMA5 ACTB DDX3X FKBP4 AHNAK SCAMP4 PFDN5 RAP2A HNRNPK RPL24 ETAA1 TSPAN7 NEDD4 EFTUD2 SNRNP70 ABRACL CSK MYO1G VASN STMN1 CYRIB CLTA PURA CCT8 CCT4 FLOT1 RAC1 STX4 SPTAN1 ITGA3 H3C1 RALA ICAM3 PRPS1 LAMC1 RAB35 ATP6V1A ITGA2B ACTR3 CD5 EVC SLC16A1 CLTB NONO RHOH ACOT7 PHGDH UTRN HSPA5 TRIM28 TM9SF4 MTA2 CHORDC1 VPS36 PSAT1 RAP1GDS1 IPO9 FXR1 CARM1 GSTP1 CDK6 MME SEPTIN7 RRM1 SLK POLR2H RFTN1 DDX5 RNF20 GNAI2 ALCAM UCHL3 TOP2B PSMD12 CCT7 CCT6A RIC8A RPL10 YWHAE FARSA RAC2 LCP1 RPL3 CYFIP2 PTPRC SYNGR2 RPL13A HNRNPD BANF1 RPL5 DGCR8 H2AC20 U2AF1L4 TTLL5 SSB PAFAH1B3 NRAS TAF7L ARF5 PTTG1IP H4C1 IFITM2 SLC16A7 CAP1 EXOC2 CAPG TIMP1 S100A11 ITGA4 YWHAH EEF1D ADH5 PCNA MYH10 GEMIN5 RPSA ANKK1 RPS12 RPS5 DHX15 VANGL1 MAPRE2 PCMT1 GP1BB DHX9 RBM39 TAOK1 SLIT1 MCM7 SEPTIN1 CHMP6 FARSB TAGLN2 VCL TUBA4A TNPO3 CXCR4 PDCD6IP PARD3 VCP RAP1B PRDX1 KDM5A RPL8 FN1 LRRC1 TUBB8 ACSL4 HNRNPH3 EEF1E1 FIS1 RPL9 DNAJA1 PTPRA YWHAZ CSE1L HNRNPA2B1 LARS1 THOC2 SNAP23 EIF6 ANP32E G6PD EZR RPL30 RASA1 CHMP5 STX6 SNRPF SH3BGRL3 ITGB1 SF3B3 RNH1 TMED10 JCAD SRI HSP90AA1 B2M FAM234A UBE2L3 SCAMP2 PNMA2 PPP1CA MVB12A APOC3 PTPRCAP SLC7A5 EEF1G ABCE1 SERTAD2 FASN CCT2 DNM2 EIF5AL1 ACO1 RPS6 NAP1L4 ATP1A3 ITCH CD37 CD82 COPB2 HSP90AB1 LTA4H SRSF3 INF2 POLR2A DNPEP EIF3E ACTBL2 MSN AHCY GLG1 LNPEP NCAPG WARS1 CYFIP1 GNA15 TMOD3 FHL1 CHD4 MYH9 NCKAP1L GPI BRK1 HNRNPC COPB1 NOP56 RSU1 TUBB4B SLC38A5 DSTN RPS2 CDK2 TTC7B CAPZB MAP4K4 NAPA CD81 CTPS1 PEF1 RACGAP1 TNFAIP8 PFAS LMNB1 SRSF6 ATXN10 CNP ANXA6 ALDOA LCK CSNK2B DKC1 PAK2 CLTC CLIC1 RDX TXN PRDX2 TTC9C PABPC4 THBS4 ITGB6 RO60 RPS9 DYNC1H1 RHOA SLC3A2 EPB41 RPLP0 PSMD10 GOLGA7 UBASH3B ZAP70 ABCC1 MATR3 U2SURP MAP2K1 MAGED2 EIF3M IST1 GALK1 SLC39A14 PELP1 SDCBP HSPA8 PDCD6 ICAM1 SND1 ABI1 GNA13 HNRNPM IPO4 GRK6 ACTG1 PGM1 MARCKSL1 FLNA RPL27A RAB27B RPL17 CFL1 MBLAC2 SP100 ACTA1 XRCC5 TTYH3 SERPINA12 MSH6 PCBP1 SCAMP3 PA2G4 ANXA1 CHMP4B HNRNPL EEF2 CEP55 THUMPD3 PDHA1 CACYBP SLC43A3 F11R ITGB2 STXBP3 PRDX6 SMN2 TMPO ATP1B3 HSPG2 TUBB CD53 SLC7A1 UBE2D2 EPRS1 SLC29A1 PLXNA1 IPO5 RAD23B EHD3 HNRNPF RPL13 TM9SF2 PSMC2 LDHA ACTR1A MPP1 LAMP2 AARS1 RPL28 RNF149 ARRDC1 PIP4K2A EIF5B RPS24 USP14 ADAM9 RAB4B PTGES3 TNFRSF1A PPP1CC RPS10 ABI2 H2BC21 CAPNS1 EHD1 PSMC3 SLC1A4 TRDN ST13 ARPC2 NPM1 ZDHHC20 DPY30 GLO1 OLA1 NCKAP1 TFRC CALM2 BCR PDHA2 FMNL1 TOP1 NAP1L1 PNP RAP1A RPS14 ANXA7 RAB1B PCBP2 LYPLA1 PSMD13 GDI2 BSG PSAP KPNB1 LDHB TPP2 BAG2 MCMDC2 PTP4A2 ILK TCP1 PGLS TRA2B SUPT16H SRSF2 CCAR2 PPP2R2A APRT DDX21 PLXNB2 GALNT7 M6PR GNG11 ARF1 F2RL3 FMC1-LUC7L2 COTL1 EIF3C PZP AGRN CD99 RPLP1 GNL1 CTSD HSPA4 RPL32 LRBA ATP1A1 SEC13 MOB3A TLN1 ARPC5L ITGB3 CDC123 KIDINS220 TKT UPF1 SRP72 SF3B1 RPL14 CD4 VPS25 NUCLEOLIN RAB14 GCN1 ERBIN ARHGEF2 PFKP ATIC RASA3 HAT1 ECPAS CD2AP PPIA TSG101 DOCK2 RAB8B RPL7A SMC2 BCAT1 PTK7 DCUN1D1 PRPF8 PARVB PPA1 CHMP4A CLIC4 YWHAB ARPC1B PLEK SNRNP200 GNAI3 HSPA1B SNRPN RHOG RPL19 ITGB7 UBA1 PFN1 EMB TSC22D4 PRKCB RPA3 NIBAN2 DPP6 GNB1 DDAH1 PPP1CB RPL4 IGF2R NUTF2 RAB5C PGK1 XPO5 PEPD DIAPH1 PTPRK TSPAN4 GTF2I NSUN2 IMPDH2 HEBP1 APEH MICALL1 PPP2R1A PSMD2 CPNE1 HNRNPH1 DLG1 MDH1 PTMA GSDMB ACLY CC2D1A RARS1 PRMT5 KIF11 RPS3 MYL6 MASP1 EIF3F ITGA6 CNN2 HRAS RPS26 FERMT2 EIF4A1 RETN GRB2 SLC39A10 PGAM1 DBNL ARPC3 SCRIB H3C15 USP5 EDIL3 AIMP2 H2AZ2 ANK1 RAB5B ITPR1 CSNK2A2 MITD1 AP2B1 SYNCRIP STXBP2 CAPZA2 GAK ADGB GOLM2 RPL7 CHMP1A NEDD4L MOB1B MCM2 RAP2B CSNK2A1 RUVBL2 IGSF8 KRT6B SORT1 PABPC1 ESD VIM PSMD3 SRP9 AIMP1 HNRNPU HNRNPA1 ACP1 UNC45A RPS8 CAPN1 CMPK1 PKM PLSCR3 DAB1 SLC1A5 NOP58 TMSB4X EIF5 PSMA1 PSMD1 YARS1 DBN1 OXSR1 RNPS1 CORO1A H2AC14 TBC1D10C SFPQ SLC2A14 TNFAIP3 CAPN5 GART BOLA2 PLEKHB2 PDIA6 TTLL12 RPL10A RPL15 CNOT1 DPYSL2 C16orf54 HLA-A PRPF19 MIOS VAT1 RPL6 GNB2 ANXA5 CIB1 AP2A2 PAICS WASF2 SLC38A2 VPS4B ATL3 SSRP1 MVB12B RPS27 FLVCR1 COPG1 DAZAP1 SLC12A2 MFGE8 OSTF1 DIP2B COPA RAB8A TNIP1 PREP PSMA7 GFPT1 PSMD8 CDC37 PAFAH1B2 AP2M1 TRIM23 RACK1 CD59 LIMS1 ANXA2 BROX AP2A1 PTPN6 SRGN PSMC4 RPL12 HLA-G COPS3 CACNA1A CAB39 MINK1 ATP5F1B RPL18 VPS28 CD48 DDX19A STK24 IL2RG JUP DAAM1 RPS4X NAPG PRKDC REXO4 BBS9 SF3B5 PSMC1 DNAJC13 COL1A1 SRRM2 MCM4 SBF1 GRK2 RPS27A ATP11C ITGAL ABCC4 ARCN1 ABCF1 DDX39A PSMC5 STIP1 UBE2M SNRPD3 PI4KA EHD4 PSMD14 TSPAN15 RPS3A CORO1C STK39 RAN TPM4 FLII SPTBN1 VPS35 SCAMP1 CAND1 NSF TARS1 PACS1 FILIP1 RPL22L1 ACTN1 TRPA1 TMEM109 GPA33 RAP2C RAB11B NDRG3

Column: mmc2.xlsx-Nef_GFP_Proteins-Unnamed_6
Caption: Supplemental Table 1
Genes (996): POLR2H TOP2B MAPK1IP1L CD99 PARP1 EIF3F PNMA2 CAB39 MDH1 STX6 CDC37 AIMP1 MINK1 DNM2 ATP6V1A ACTBL2 RGS19 RPL18 CCT7 COL1A1 HLA-C ALDOA ACSL4 RPL8 SPTBN1 SELENOI ALDOC ICAM2 ZFP36L1 TNFRSF1A RASA3 TMSB4X FARSA EXOC2 OXSR1 SCAMP4 FAM168B CAPZA1 DBNL GRWD1 EIF5 VPS35 RAB4B CD38 KRT6B CALM2 SF3B5 RGN RAB8B SCAMP2 AARS1 GNG11 DDX21 NAP1L1 CHMP5 PREP CEP192 IL2RG ABCC4 ILK TRA2A EIF4G2 SRRM2 RPL19 IPO4 RAB5C CPNE1 PARVB HSPA5 ITGB2 PSAP HSPG2 PSMA7 APEH EFNB1 NEDD4 PRKAR1A IPO5 CYRIB ANXA1 PSMD5 ITGAL CHORDC1 RPL23 EIF3E CTBP1 HSPA8 RAB27B CYFIP1 HEBP1 DKC1 TUBA3C VIM SERPINA12 HNRNPH1 AGRN H2AZ2 ABRACL HNRNPK PPP1R16B SPTAN1 SND1 ATP11C SNRPE REXO4 MTHFD1 CD44 MAP4K4 SLC7A1 EIF3M SSB VANGL1 TMPO APOC3 TNPO3 RETN PPA1 SLC29A1 CSNK1G3 SLC38A2 TGFB1I1 RPL15 COPA MASP1 DCUN1D1 ZC3H13 NARS1 ATP5F1B TAOK3 SERTAD2 PRDX5 OSTF1 RNH1 RPL6 TLN1 PABPC4 DPYSL2 CD226 RAB35 PSMC1 RAB7A RUVBL2 PRKCB PFN1 FSCN1 MYH10 PLXNB2 RAB1A SYNGR2 CAPG CCT5 MYL6 EHD3 SLC16A7 RPA1 PSMD12 PDHA1 HSP90AA1 SLC16A1 PCYT1B SUB1 GNA15 GLO1 SMC2 NCAPD2 TMOD3 RPL13 TOP1 USP14 MIOS STXBP2 PCNA KPNB1 DDX3X PACSIN2 TRIM23 FLII TMED10 CDC42SE2 ICAM3 ITGA4 SUPT16H WDR82 EHD4 PGK1 PPP2CA IGSF3 GPA33 ARHGDIA KIF5B CD37 PPP5C NOP58 PRKAA1 SRP9 PEF1 TM9SF2 EFTUD2 HNRNPA3 DNPEP G6PD TSG101 VPS36 PSMC2 PSMD8 TNFAIP8 RNASE4 PFDN5 DARS1 TNFAIP3 SRSF7 RAP2A S100A1 CAPNS1 PSMC3 LIME1 RANBP1 RAP2B CD59 IST1 SRI PEPD CAND1 KIF11 TCP1 SLC4A7 PPP1CA UBE2O PAFAH1B3 FAM234A ARPC5L DDT RPA3 YWHAZ CLEC1B PDCD6IP CD53 ACO1 PTPRC CC2D1A CDK2 PRMT5 TTLL12 ITGB7 KIF23 PAFAH1B2 FLOT2 GP1BB HNRNPH3 ARF5 VPS29 RPL27A CDK6 ADH5 JPT1 MSH6 IGSF8 ARHGDIB DAB1 LMNB1 ANP32E NRXN3 RHOF SRSF6 SH3BGRL ARPC2 FLVCR1 ARL6IP5 SF3B3 MTA2 KPNA2 ABI2 CD4 PRDX2 GDI2 MYH9 THOC2 NOTCH2 SFPQ RBM39 DPY30 PDHA2 F2RL3 GLIPR2 RPLP0 DDX5 ATP1A1 ATXN10 PTK7 RPS14 SLC1A5 CFL1 JAM3 CAPZA2 PSMA5 TXN PSAT1 SH3BGRL3 ITGA3 BSG PCMT1 GNG5 NSF AP2A1 AHCY ALDH16A1 ANXA11 ANKK1 SNRNP200 HAT1 RPL17 PABPC1 PRDX1 TSC22D4 SORT1 TPM4 MFGE8 MCM3 ANXA5 OLA1 EPRS1 INCENP IGLL1 GPSM3 ETAA1 SLC7A5 CORO1A PSME2 BOLA2 RPS12 PSMC4 LYPLA1 DNAJB1 DSG1 TRA2B EXOC4 SLC43A3 FMC1-LUC7L2 GAPDH PTMA ABCF1 GLG1 ITGA2 UTP15 XRCC6 U2SURP PSMD2 VPS28 OR14K1 TNIP1 MYO1C SLC3A2 ELMO1 ZAP70 S100A11 BBS9 GNB4 PELI2 S100A10 SNRPF SCAMP1 JUP CIB1 AIMP2 CAPN1 PTPN6 EIF5AL1 CMPK1 SDF4 RPS3 CCT3 TPP2 ERBIN GOLM2 CD47 RPL11 PSMD13 SSRP1 TARS1 GSDMB MCM6 SCRIB LDHA NUCLEOLIN TAGLN2 ITGB6 AASDHPPT PPP1CB TNIK UBE2L3 TAF7L STX4 RPL24 SLC38A5 PELP1 SRP72 RPS26 H2AC6 FABP5 SP100 RPL12 F11R GLRX3 GCN1 MAGED2 UBE2M VARS1 DIAPH1 PAK2 ADAM15 RPL22 ABCC1 UBE2C RPS3A XPO5 CSNK2A1 CARM1 GNA13 COPB2 RAP2C MBLAC2 RPS7 THUMPD3 PRPF8 ANXA6 CNDP2 CHMP1A PI4KA SLIT1 MPP1 YWHAQ RPL7 DNAJA2 CDC42 IARS1 BCAT1 TMC6 CCNY CCT8 RPL4 ARHGEF2 RO60 ACTG1 RPLP2 SMPDL3B CCT4 GFPT2 ATP1B3 FMNL1 CD48 AHCYL2 MICALL1 RASA1 SRSF2 UPF1 RAP1A TUBB8 TUBB AP2M1 AURKB ACTB PPP2R2A CD81 LGALS9 PRKDC RNPS1 LARS1 RAD23B PNP DDX17 PRDX6 GNL1 MPZL1 EIF5B SF3B1 PLSCR3 ADGB ACLY RPS27 ITGA6 ARF1 FXR1 TSPAN14 DEF6 PSMC5 SVIP PKM PACS1 PDIA6 GAK MCM7 ALCAM H2AC14 NONO H3-3B STIP1 PTGES3 EIF3B NAPA PTP4A2 SOX5 PSMD11 DAZAP1 TUBA4A ATIC SRGN LIMD1 LIMS1 MOB1B RAP1B RRM1 CORO1C MACROH2A1 RAG2 SNRPD3 APRT ARPC4 CALR EPB41 MAPK14 TTYH3 LNPEP H3C15 DDX1 RALA EDC4 CHMP4B DYNC1LI1 LYN TPI1 WARS1 ATP1B1 LUC7L3 MITD1 GALK1 HSP90AB1 RPS8 PPIA PTPRK KIDINS220 CCAR2 NPM1 BUB3 RSU1 PLPBP PLXNA1 EEF1D CNN2 RPL21 ACOT7 HNRNPA2B1 LAMC1 H3C1 ARF6 HLA-G CLTC ARL1 GEMIN5 SLC39A10 UBA1 ATL3 XRCC5 DDX19A LGALS1 FASN MIF LCK VPS4B SELL RIC8A DCP1A NRXN1 SPN C12orf57 RDX NCKAP1 PRKACB NAPG PLEKHB2 ACTN4 CHMP4A ATP2B1 SLC2A1 PIP4K2A TIMP1 PSMD10 SMN2 PKN1 RAB5B EEF1E1 TARDBP RACGAP1 LRRC1 ARPC3 TGFB1 SRSF11 DHX9 PA2G4 GRK2 RPL10A ANXA2 DPP6 RAB3D NME1-NME2 GNAQ RTN4RL2 TRDN VCL SLC2A14 GALNT7 UNC45A PTPRA RPL35 NPEPPS CCT6A TTI1 FHL1 RPSA RPL10 PLXND1 RAC2 GNAI2 AHNAK LTA4H PRPF19 EIF4G1 ITCH PDCD10 HBA1 RPL30 IQGAP1 RPL22L1 EIF2S3 TTC7B YARS1 PSMD14 CXXC4 HUWE1 ECPAS ADAM10 ITPR1 RYR1 CXCR4 RPL32 CAP1 DIP2B TM9SF4 RPL5 RAB8A RHOA DAG1 MOB3A U2AF1L4 DDX39A PSMA1 VPS37B FARSB NLRC4 CNOT1 YWHAG C16orf54 GAR1 TUBA1B EIF2S1 HSPA1B HNRNPU RAB11B GART FILIP1 EWSR1 MCM4 CTNNB1 CTPS1 GALNT2 THBS4 ACTR2 PSMD1 RPS27A CAD CHMP6 UBASH3B BROX MSN RAP1GDS1 SLC4A1AP GPI ACTR3 SEPTIN7 NOTCH1 UBE2D2 PCBP1 SLC12A7 PRPF40A MATR3 CNP ITGA2B RPL7A NDRG3 S100A6 PSMD7 LAMP2 RAB1B ITGB1 HLA-A FUS CD7 HNRNPA1 CCT2 SNRNP70 TBC1D15 ACTA1 NF2 GRB2 RPL28 TFRC RPS6 PTPRCAP MVB12B PGAM1 SNU13 COPB1 ABCE1 ACTN1 RAB14 IGF2R VASN SRSF3 SBF1 CAPZB CYFIP2 CDK5 CROCC NECTIN1 ARL6IP4 FIS1 EMB TSPAN9 SNRPD2 SERINC5 TTLL5 BAG2 GTF2I RAC1 RNF20 EIF3L BANF1 GNGT2 SLC39A14 GSPT1 YWHAE PHGDH WASF2 FLOT1 PURA RPL9 POLR2A RAB2A IMPDH2 ESYT1 DNAJA1 RARS1 PFKP INF2 DOCK2 EEF2 SNAP23 GNG2 RFTN1 ARHGAP31 IPO9 PDCD6 SNRPN TKT CSNK2B RPS24 EEF1G SCAMP3 PRPS1 ICAM1 RPS9 RBBP4 PARD3 CTSD VAT1 MCM2 RPS5 PDIA3 CSNK2A2 COTL1 PTTG1IP HNRNPC EIF2AK2 GRK6 RPS4X NUDC DDX46 RPL13A ATP2B4 TSPAN15 MAP2K1 HRAS DNAJC13 RPLP1 CHD4 LCP1 SEC13 DAAM1 CSK EZR PAICS ARPC1B VPS25 TSPAN4 EPB41L5 ST13 EDIL3 PSMA4 COPG1 GSTP1 H2AC20 MYO1G ACP1 RPL29 RPS2 GNB2 WDR1 CSE1L TUBB4B M6PR PZP NUTF2 RNF149 RAB10 SYNCRIP MME SIT1 EVC PPP1CC PGLS STMN1 RACK1 TRIM28 IFITM2 NCKAP1L FKBP4 LDHB GNB1 NAP1L4 HNRNPD CLIC1 TOM1 CXADR MARCKSL1 SRSF1 PFAS B2M ATP1A3 EHD1 RUVBL1 PEBP1 RAN CLIC4 EIF6 MAPRE2 GORASP2 SLC44A1 ELOC ASNS SRP68 CLTB TMEM109 FMNL2 DDAH1 EIF3C PSMD3 ZDHHC5 RPS10 TRPA1 VCP RPL14 RFC4 ESD PGD LRBA UFM1 NCAPG SLC1A4 RPS17 RHOH PPP2R1A FERMT2 NHERF1 IQGAP2 ANK1 UTRN PLEK KDM5A CD2AP ILF2 AP2B1 STXBP3 ADAM9 FLNA ARCN1 CD320 GNAI3 CSRP1 DSTN TRAT1 TBC1D10C ITGB3 NHERF2 YWHAH HSPH1 RHOG HSPA4 FMOD CAPN5 HELZ2 STOM CADPS2 HNRNPR ACTR1A SLK CACNA1A GFPT1 SNRPD1 STK39 SLC30A1 HNRNPM H4C1 TSPAN7 CD82 TAOK1 PTPRF EIF4A1 UCHL3 THEMIS DLG1 CDC123 CLTA YWHAB PSMC6 RPL3 NIBAN2 DBN1 EPB41L2 NSUN2 DHX15 BCR BRK1 PCBP2 RASAL3 RPL18A H2BC21 DYNC1H1 DGCR8 USP5 LAMP1 CD5 NRAS PGM1 ANXA7 ARRDC1 ITK NOP56 COPS3 MTNAP1 AP2A2 TBC1D10A ITGA5 SEPTIN1 BZW2 CEP55 MCMDC2 HNRNPF CACYBP MVB12A JCAD ZC3HAV1 ENO1 HNRNPL GOLGA7 STK24 STMN2 EFR3A SDCBP ZDHHC20 GPC2 ABI1 NEDD4L VTA1 FN1 DCTPP1 TTC9C SLC12A2

Column: mmc2.xlsx-Nef_GFP_Venn_diagram-Unnamed_11
Caption: Supplemental Table 1
Genes (995): GPA33 LIME1 ACSL4 TRA2A CADPS2 ITGA6 GSPT1 IST1 FMNL2 PFKP YWHAZ THOC2 ZDHHC20 WASF2 FSCN1 LIMS1 TNFRSF1A CD81 ITCH SLC12A2 DEF6 ANXA1 TBC1D15 PNMA2 SLC38A5 SBF1 ARF5 CAPN5 RHOF CD5 CAPZA1 DNAJA1 PCBP2 IPO5 CCT7 TCP1 MAGED2 DNAJB1 ATP1A3 DIAPH1 CCT3 STK24 UTP15 HSPG2 PTGES3 RPS26 RPL32 VPS29 GPSM3 PTPRC RPL12 ASNS RFTN1 ALDH16A1 EIF3F GNG5 EHD4 TOP1 CD99 LMNB1 STXBP2 CDK6 CROCC TMSB4X TPP2 MATR3 PSMC4 UBE2C SNRPD3 YWHAB EDIL3 RNPS1 RARS1 RAP1A SRSF7 CAPZA2 LDHB DNPEP NPEPPS MFGE8 FAM234A MTA2 SNAP23 FIS1 G6PD AP2A2 RBBP4 CSK IQGAP1 RNH1 CSE1L PRKACB TSG101 TARS1 GRK6 TRA2B TUBA3C ANXA7 TUBB8 MSN AARS1 H2AC20 RPS24 AHCYL2 KIF11 NME1-NME2 CCT5 MCM2 STX4 IGSF3 ARL6IP4 PTTG1IP CAPNS1 CLTA DIP2B PDCD6 FLNA ATP1B3 PARVB ECPAS SCRIB SDCBP NUTF2 CDC123 EIF4A1 DPY30 NRAS SPN NDRG3 SLIT1 RPL10A ITGA5 MME NOP56 YWHAE GNG11 MBLAC2 USP5 SLC44A1 PABPC1 PEF1 RAN FERMT2 CHMP6 CCT8 YARS1 TBC1D10A CCAR2 SLC29A1 BANF1 TAOK3 UBE2D2 HELZ2 ITGB1 ELMO1 PSMD12 MYO1C SNRNP200 SLC1A4 PPP1CA PDCD6IP MYL6 ABRACL CD44 RPSA SNU13 RPLP2 RPL29 PNP DNM2 DPYSL2 AHNAK PFAS GALK1 CPNE1 EIF4G2 SRSF11 PABPC4 DDX17 LIMD1 PLEK ADGB RPS3A MPZL1 NLRC4 NOTCH1 CD48 RHOA GPC2 DDT GSDMB ATP6V1A PSMA4 ATL3 ARRDC1 H4C1 ICAM2 MAP4K4 SRI GCN1 EVC MARCKSL1 RPL21 TARDBP ITGA3 PACS1 TNFAIP8 H2BC21 TGFB1I1 SLC12A7 GLIPR2 CIB1 RPS27A SRP72 SPTAN1 RAC1 TNIK F2RL3 COPG1 RPS27 PPA1 PGM1 COPB2 ITGB6 ACP1 ITGB7 XPO5 BCAT1 RUVBL1 RAP1GDS1 MTNAP1 PDHA1 ANXA11 ARHGAP31 SF3B5 TTLL12 BROX TTLL5 SLC38A2 ACTN4 RPS5 SELL ILF2 TAGLN2 SND1 EXOC2 RPS2 RPS6 RUVBL2 DLG1 DDAH1 HSP90AB1 CXXC4 PPIA GLO1 ESD ITGB2 BOLA2 GLRX3 PSMD3 PRMT5 EIF2S1 RPL7A ZC3H13 MAPK14 SVIP PRKDC KIF5B PARD3 CHMP5 OSTF1 RAP2B GRB2 CLEC1B TRDN RPS7 MIF STMN2 TAF7L SLC30A1 SLC2A1 CLIC1 TRIM28 KIDINS220 ACTR1A PHGDH WDR82 PAFAH1B2 RAB1A NONO DDX1 LNPEP KPNA2 RPL10 CNP EIF3C MTHFD1 ITGAL ALDOA DAB1 PSMC1 PSMD10 CDC42 USP14 TNPO3 RPL7 RPL18 PSMC6 SLC43A3 ABI1 SSB ITGA4 AP2M1 ST13 RGN POLR2H EWSR1 PTPN6 DNAJA2 CHORDC1 DSG1 THUMPD3 ITGB3 FLOT1 SIT1 HNRNPA1 MCMDC2 RPS8 HNRNPD FLII COPA CHMP1A HNRNPH3 VANGL1 EIF5AL1 VPS25 ITGA2B HRAS RAB5C HNRNPA3 MICALL1 IGSF8 LYN LCK PA2G4 CAD HSPA8 TMOD3 SLC4A1AP GORASP2 SNRPF S100A1 RPL19 PSMD1 TGFB1 RAB2A NSUN2 ETAA1 CSNK1G3 EHD3 MCM3 PIP4K2A ESYT1 CC2D1A HSPH1 SMPDL3B PRDX1 TSPAN15 GP1BB MVB12A TAOK1 NRXN3 DCTPP1 COL1A1 ARCN1 APEH RBM39 ATP2B4 EFNB1 PTPRF RAB27B SERPINA12 PKM LAMP1 GDI2 RFC4 LYPLA1 ADAM15 RPL18A UTRN SRRM2 SEPTIN1 RPL11 CNDP2 SORT1 TOP2B GOLM2 YWHAG B2M LRRC1 U2AF1L4 GFPT2 DDX39A BAG2 UBASH3B RPL30 IARS1 GAK HEBP1 MVB12B PDCD10 PRDX6 ADH5 RAB10 SPTBN1 SRSF2 MAPK1IP1L FUS PLSCR3 LGALS1 PPP5C LDHA SLC3A2 KDM5A PEBP1 CD4 SNRPD1 ARHGEF2 LAMC1 CALM2 RPL27A PTPRCAP SF3B3 TTC7B CXADR TUBB PLEKHB2 SLC2A14 RNASE4 RPL17 CLTC ATIC RO60 PRDX5 FARSA PPP2R1A RAB5B GRWD1 CSRP1 RAP2A CDK5 VPS37B NCKAP1 RPL15 MYH9 SRP9 DHX9 TPM4 PSMD13 NARS1 RAG2 HNRNPL S100A11 UFM1 LTA4H PCBP1 GAR1 HLA-G VARS1 BSG RPLP1 ARPC2 EPB41L5 CYRIB CD2AP GNB1 ARPC4 SSRP1 RPL23 FLOT2 H3-3B EPB41 STMN1 SNRPE OXSR1 RPL14 ZDHHC5 ITPR1 AURKB UPF1 CD53 CLIC4 GTF2I RAB35 CCT6A CCT2 HNRNPK COTL1 CALR ITK ABI2 PSME2 CTNNB1 NOTCH2 ARF1 CD7 SDF4 ANP32E SRP68 PLPBP AIMP2 MINK1 UNC45A PELP1 AGRN NEDD4L CAND1 GPI SLC39A14 PFDN5 RPL24 PAK2 SRSF6 EEF1E1 CCT4 MYO1G TM9SF2 RGS19 PPP1R16B FHL1 AIMP1 EIF5 RPL6 CCNY AP2B1 NEDD4 SLC16A7 S100A10 H2AC6 SEC13 RAD23B PRKCB DDX3X CEP55 JPT1 KRT6B PSMC2 UBE2O OR14K1 FILIP1 VAT1 LCP1 ALDOC DAZAP1 EMB WDR1 PSMD5 IFITM2 HSPA5 PSMC5 H2AZ2 RPL35 VTA1 SCAMP1 NRXN1 TNFAIP3 SERTAD2 CSNK2A1 RAB14 ARPC5L ANXA2 PPP1CB ARHGDIB VIM EPB41L2 PRPF40A ALCAM ACTG1 PARP1 RETN DOCK2 SLC7A1 MSH6 CORO1C RRM1 IGF2R COPS3 IPO4 SYNCRIP HBA1 TUBA1B SCAMP2 VCP EDC4 CTBP1 NUDC HNRNPC TIMP1 SCAMP4 UBA1 EEF2 GNAI3 RHOH NCAPD2 CDC42SE2 PSMD8 RALA MYH10 PSMA7 ANKK1 EHD1 CD320 IL2RG ACTB CEP192 MAP2K1 RPL5 PURA CTSD ANK1 TMPO VASN THBS4 CARM1 PGLS CDC37 NSF MCM4 GALNT2 DCP1A HSPA4 EZR PTMA RPL28 PGD IMPDH2 COPB1 PSMA1 SUB1 TNIP1 GNGT2 CAB39 HNRNPM ARHGDIA RPL4 RAP2C PFN1 TOM1 GNAI2 CD38 APRT CYFIP2 SLK GEMIN5 HSP90AA1 FASN WARS1 CACNA1A PKN1 SP100 CD37 PGK1 VPS4B TUBA4A PACSIN2 PDHA2 PSMD14 CAPG ABCC1 ACTN1 H2AC14 VPS35 STIP1 PAICS NAP1L4 SRSF1 RPL13A PTPRA SFPQ CLTB RYR1 ARL6IP5 GSTP1 PREP EPRS1 EIF6 SUPT16H ARPC1B SLC1A5 CTPS1 ABCE1 CHMP4A REXO4 PSMD11 HNRNPR DAAM1 TMED10 PI4KA RPL13 EEF1D THEMIS ATP1B1 GNA15 MOB3A RAB4B RPS12 ARF6 FAM168B AASDHPPT NOP58 DDX19A EFR3A UBE2L3 ZAP70 NCKAP1L ADAM9 RACK1 STX6 TMEM109 MIOS SLC4A7 LRBA GNAQ DCUN1D1 DBNL SH3BGRL3 BUB3 NIBAN2 ITGA2 HNRNPU SNRPD2 CFL1 PZP TUBB4B CNOT1 SERINC5 SCAMP3 EIF3B PLXNA1 SNRPN TBC1D10C PTPRK RNF149 CDK2 NF2 EEF1G EIF5B TTI1 RPA1 AHCY FLVCR1 AP2A1 FMC1-LUC7L2 GAPDH ADAM10 RPS9 BRK1 RANBP1 PPP2CA TSPAN9 ACTR2 RAB8B RPL9 ELOC SMN2 EIF3E YWHAH RPS4X SRSF3 NCAPG RPL22L1 ARL1 TRIM23 TTC9C CMPK1 UBE2M RPL3 EIF3M ACTBL2 GNB4 NUCLEOLIN U2SURP DSTN ABCC4 DGCR8 ATP1A1 TPI1 F11R VCL FABP5 IPO9 ATXN10 IGLL1 DHX15 TMC6 H3C1 RACGAP1 HNRNPH1 CNN2 MOB1B STOM MDH1 CHMP4B FKBP4 GOLGA7 RPS10 PRPS1 GNG2 DAG1 SH3BGRL DDX21 PCYT1B RPLP0 EIF2S3 CD59 PRDX2 HLA-A PELI2 XRCC6 GNB2 BBS9 PPP2R2A POLR2A GART JAM3 FXR1 RPS14 SYNGR2 RAC2 PSAT1 RIC8A VPS36 TKT HNRNPF GALNT7 RPL8 C12orf57 CD47 BZW2 NHERF1 FMOD RDX GNA13 PSAP TFRC ZC3HAV1 PDIA6 ZFP36L1 CD226 INF2 HUWE1 LARS1 HSPA1B RNF20 STXBP3 CHD4 PTK7 RAB8A RAB1B PGAM1 EFTUD2 ACTR3 GNL1 CORO1A ACOT7 PRPF8 RSU1 JCAD DKC1 PRKAR1A STK39 ATP11C PLXND1 ATP2B1 RPS3 PAFAH1B3 CAPZB MCM7 HLA-C NHERF2 EIF2AK2 BCR ENO1 TTYH3 APOC3 ACTA1 ANXA6 TSPAN4 RTN4RL2 MPP1 CYFIP1 TSPAN14 EIF4G1 SOX5 YWHAQ FMNL1 ATP5F1B ILK DBN1 LAMP2 CAP1 TM9SF4 DDX5 NAPG ACO1 RAB11B ACLY SF3B1 KPNB1 ERBIN LGALS9 TLN1 ANXA5 PCMT1 GFPT1 PSMA5 PRPF19 DARS1 RAP1B RAB3D S100A6 PLXNB2 DYNC1LI1 KIF23 SNRNP70 CAPN1 DYNC1H1 CACYBP H3C15 XRCC5 MAPRE2 SELENOI PEPD INCENP DPP6 PSMC3 NAPA PSMD2 SLC16A1 PTP4A2 TSC22D4 RAB7A ARPC3 UCHL3 RPA3 DNAJC13 C16orf54 VPS28 CSNK2B RPL22 IQGAP2 RASA3 HAT1 PPP1CC GRK2 JUP EIF3L NPM1 MCM6 CSNK2A2 EXOC4 CD82 NAP1L1 SMC2 MASP1 TRPA1 PDIA3 LUC7L3 TSPAN7 FARSB TRAT1 MITD1 RASAL3 PRKAA1 PSMD7 PCNA TXN ICAM1 MACROH2A1 OLA1 RPS17 RHOG FN1 ICAM3 ABCF1 HNRNPA2B1 M6PR NECTIN1 DDX46 SLC39A10 CXCR4 RASA1 GLG1 SRGN SLC7A5
